Gene lists read by software from the paper's tables and supplementary files (Rummagene). Names were converted to human gene symbols, whatever the organism studied; row order is not kept.

Genes (2317): ASAP1 ELP6 DPYD CORO1C MAP2K2 COX16 FBXW7 ING4 MRPL12 ILRUN RBPJ EIF4A2 SFXN1 TCAIM ENSA TXNL1 ARMCX2 PDE9A CDK1 MLEC SRSF7 NFATC2 SMARCAL1 NDUFB5 CXXC5 MMP25 RABIF GYPC JRK RMND5A NACC2 PLIN3 PCBP1 CPSF3 STAT2 ADAMTS4 MRPL15 ANTXR1 C3 TEX2 PRPF4 GLUL TAB2 LASP1 MYH9 GTF3C6 CDC123 CCNA2 GRSF1 EIF2S3 RECK RCC1 KLHDC3 HAUS4 RPS6KB2 GPR84 PCBP2 PPA2 RSPRY1 NCEH1 MRPL28 SLC16A13 ANKH ATG4D EFTUD2 TSPYL2 ENC1 UBE2L3 ZDHHC5 CAMSAP1 HIRA NR4A1 NLK SRP14 ADAM19 ZNF506 RXRA KDM4C RSPH3 FLYWCH2 SUFU NAPA SERINC5 MYL6 ANXA2 RNF4 YWHAG HMGN4 IGF2R CLTC PLK3 PLD1 LYSMD2 PGD COG3 HEMK2 RACGAP1 MTNAP1 MRPS18C PHF10 RARG RAB22A CSTA AP3D1 PHTF1 NTAN1 NPM3 SCPEP1 ELAC2 MFSD1 SMC5 FAM168B MKKS ZNF213 UQCRFS1 UNC45A RAB8B BRI3 UBA1 OSM CASP3 IFI44L EHMT1 PDE4B KLHL18 GSN TIMM17B GLO1 RUSC1 DCAKD BRD7 WDR33 TLR5 ATAD3B RUNX3 ZNF846 PARP11 SLC41A1 PRKACB TPRA1 FANCA DBNL CLNS1A DPM3 SLC25A45 SLC40A1 CEACAM1 DAPK1 SERINC3 AK1 SDSL FAR1 LAMC1 DAGLB WIPI2 TRPC4AP ZNF503 FLNA RNF10 LAMTOR2 INCENP AZI2 NUBPL RRAGC PDP1 SLFN5 STARD10 SCD ALAS1 NGRN UBASH3B PTEN QPRT HELLS MTF2 HSDL1 MRPS34 FLOT2 PPP1CB GPRC5C TIMM13 MACROH2A1 MYPOP PIR OGDH FNBP1 EIF3M CSNK2A2 NPM1 COX17 MED8 SNTB1 CDK19 SLC61A1 OPA3 SUZ12 TFE3 DUSP10 CSGALNACT2 RAF1 NT5DC1 HPCAL1 VAMP1 ZNF514 SLMAP ZNF678 ANTXR2 MAP4K3 IL6ST CALM1 AOPEP COPE POLDIP2 SLC25A20 NCF4 AASDHPPT BLM DZIP1L OXR1 PRKAG2 ITPR1 GNPDA1 CMAS MZT2A VPS4B GSR ARCN1 INIP FAM220A ZNF770 GIGYF2 GEMIN6 LTBP3 SPHK2 GTF2F1 RTF1 NPEPPS CCDC40 MRPL33 SLC16A1 ZDHHC2 PKN2 UROD MPZL2 RPL7A ST3GAL5 UBP1 ASNS MMD UQCR10 CRKL ZNF287 PTPN22 LTBR SIGLEC8 PMS1 WLS SEPHS1 RAPH1 SMNDC1 CTBP2 ATP6V1F CISD1 AMFR NCKIPSD EIF4B CSRP1 CEP43 POLR2I DOK2 HMG20A FMN1 TP53 ATP6V1C1 CHAMP1 TOE1 ETFDH COPG1 LRRC42 TST UBE2H UACA CDK8 NEK4 EPOR DUSP16 KLHL36 ORAI2 CCDC170 CHP1 PTGER2 USP19 CCNH LSP1 XAF1 ZNF44 NONO TASOR UBLCP1 PTK2B ERGIC3 DLEC1 UBXN6 CDK20 NPC2 APBA1 ST7L FRY ABRACL CD82 MAP7D1 ATF3 XPO7 CHMP3 UBL4A RBMX2 MTMR14 SUDS3 SLC25A3 SAMHD1 CRBN RB1 SNF8 PSMD1 CLP1 SERPINE1 CENPF RALA PTPN7 SETMAR ITPRIP BTG2 ATAD2 NOTCH1 SULF2 SNX11 FYCO1 MBOAT7 CFL1 ERI2 NDUFB1 PGBD5 HDAC9 SLC25A24 KCTD20 KPNA2 ZFAND5 RPL13A AP5M1 ATXN7L3B PRKCA MKI67 N4BP1 MRPS16 CXCL12 PSMC2 TSC22D3 HS3ST1 NTMT1 CSTF1 ABHD6 CTSD PECR KIF2C SRP54 LRRK1 HBP1 EPN2 RPS19BP1 RPP25L FGD2 MAN2A2 PLVAP NDUFS8 COX6C SUSD1 MRPS26 ATP6V1H ABT1 HEXB CCT7 SELENBP1 H6PD LZTS2 SDK1 KIF4A GYS1 ATP6V0A1 ZMAT2 VRK3 EDF1 PLCB1 CEBPE MEGF9 HEXA PIK3CB KDM1B SNX33 FAABTP BIN1 IRAG2 THOC6 PBX1 MED6 RAD9A CCNG1 ANXA6 ANP32E FBXL15 ESYT2 EDEM2 USP9X RPL15 COL23A1 C12orf75 C1QBP UBA7 KIF23 DIP2C MRPL34 CPD DNAJC5 PTMS ZNF516 NFIC RAD21 PA2G4 ACADM PFN2 TSPAN13 TPM4 NACC1 CNIH4 STK24 TMEM203 CERS6 USP1 NHSL1 SEMA4A MRPL35 SECISBP2 HM13 BBS10 GOT1 RNF187 YIPF5 KLF9 PEX19 ACTG1 COASY UGP2 TRIM28 SEC61G LITAF INTU ACSL5 HMGA2 KPNB1 CA5B PLA2G7 MCU ZNF175 CHMP4B ZNF589 MPZL3 EIF3B PI4K2B RHNO1 CAPG GGTA1 MTRR NDUFA9 SERPINB8 ACSS1 MRPS6 TAGLN2 UBE2Q2 STK40 LRATD2 PMP22 CCNL1 DGUOK CLTA TACO1 BRWD1 SEPHS2 PSMD4 SNRNP27 ARSB HIPK2 PSMB2 COX7A2L GNB1 STK32C PLA2G4C RBBP7 TRO LTA4H C19orf25 TSEN54 PRDX5 PPP1CC PARL SPPL3 CACNB4 TNPO3 TRIM2 SYNE2 ANKRD46 FAM171B CTU1 UBE2R2 RAP1GDS1 SYTL1 EEF2 IMP3 SUMO2 HDAC3 SNRPA1 HDHD2 VPS72 ETHE1 TMSB10 LEO1 NKTR MSRA PLEKHB2 LGALS1 SERBP1 MAP4K5 ULK2 PTPN11 FARP2 SLC38A7 WBP2 S100A10 ALCAM FXYD6 RNF24 LAMTOR1 INTS10 FANCI CHD4 LBR MLC1 SMG8 ZNF775 HMGB2 VPS25 AP1M1 SYNJ2BP MRPL23 ZNF668 ARL10 SUPT4H1 SVIP GINS4 C6orf47 USP35 GLUD2 RAB24 TFIP11 PPM1H SELPLG GBA1 SH3BP4 GNPTAB ESCO2 CCNT2 GLE1 SAMM50 POLA2 TCF7L2 MCUR1 HNRNPF MTMR3 PIK3C2B ZNF320 RPUSD3 SGPL1 ABHD12 CNOT8 CRISPLD2 TCF19 FAM107B HMGCL ANXA5 ACTR2 NEDD8 VGLL4 RBM25 C1orf21 MRPL13 TPST2 MARS2 PPP1R21 GAPDH VEGFB DERA HAMP JTB METTL13 IQCE MAP2K1 ENO1 OGFR HINT1 GNA15 SLC35F2 CPT2 DHRS9 FOXO1 ANKRD42 RAB7A YIPF4 ALYREF STIM1 C1RL MTSS1 USP6NL NADK FUNDC2 KLC2 ZNF687 NCAPD2 GPCPD1 WHR1 PCDH18 APBB1 PDE3B ZFAND2A SUV39H2 STXBP1 MNMIP1 PPP2R2D CANT1 CCND3 IER2 TONSL MCL1 SNRNP25 UBE2Z SUMO3 RPS11 RIMKLB MRPL17 B3GNT7 GRAMD4 RCAN3 WRAP53 DCHS1 PPFIBP1 SLC17A5 PEX11B CXCR2 MPLKIP EIF3L RGP1 CAPZA1 MRPL48 AP1S2 KIF26B ZNF782 RELCH SRPK1 SDC2 RBM39 ZNHIT1 KLHL12 MAP3K9 MKRN1 NIF3L1 SULT1C2 NDUFA8 EIF3K VTI1B ACSL4 RESF1 ZFAT REPIN1 TPGS1 PEX16 MTCH2 LSM4 SDHA MADD NXT2 ZDHHC12 ZNF112 MICAL2 SH3PXD2A GPRASP1 MATCAP1 TIMELESS CEP290 ITPK1 GTF2IRD1 MAX DYNLRB1 PPP2R1A ZNF524 CTSA LYST TAOK2 ARF3 RNPEP RPS14 NCAPG LRRC45 TPX2 PSMB6 PDCD10 TRAPPC6B NSF BRK1 ADCY6 GRN CLIC1 CUEDC2 ZYX NPLOC4 COPZ1 SRGAP2C NOP14 SLC66A1 ENG ARPC2 JUND GIN1 NDUFA1 MRPS14 CENPT FBXO22 MAGED1 CDC34 PSMA7 NDUFS6 SERPING1 CD38 FUCA1 CYC1 NAA38 IMPDH1 ZNF559 RNF130 FGFR1 PYROXD1 ANAPC1 ANK2 ITGB7 METTL17 FOXRED2 MDN1 NDUFA2 EI24 EIF1 COPB2 DPP9 ROMO1 FXYD5 PSTPIP1 GNPTG TRIP10 COQ9 ELAVL1 CRLS1 CCNYL1 BECN1 LACTB INF2 CCDC174 KANK2 ARAP3 ATP10A DCAF12 PLAC8 GPR82 VPS41 TMEM141 C2orf68 MRPL22 HNRNPH1 SIPA1L1 BAG2 IGFBP4 MAVS ALPK3 EIF3I RPS19 PANK4 RMI2 EEF2K ZNF217 STAB1 RAD51B MRPS7 CHD3 SUMO1 DLC1 SNX27 MFAP3L SGK1 ELL2 TVP23B ITGA4 MCC KANK1 ANKRD44 FURIN EGR2 C11orf68 AP2S1 CD36 ARHGEF3 SNX12 INPP4B SYT11 RPS6KA2 MRFAP1L1 TAF10 HPS6 PRRG1 DGKD RGS2 SMAD3 AKR1B1 RTTN CPED1 NIPSNAP1 KIAA0930 THAP7 RPL13 CAMK2N1 MTMR10 NGLY1 KDELR1 PLEKHM1 FBXO46 GALC H2AZ2 EFNB1 BCL2A1 SLC37A3 PARK7 S100A4 NDUFA11 PGRMC1 LYPLAL1 C2CD2 REC8 RHOH YWHAE RYR1 RAD51AP1 TBC1D12 TYW3 GSTO1 FXR2 TIMM8B SUB1 CCDC71 RPL35A CDH23 RPS7 CD163L1 DHX32 DMTF1 MICB NRP2 NDRG2 BPNT2 TIMM10 TMEM60 ARAP2 PDCD6 PSD3 CNOT11 PKM NT5DC2 CNPPD1 PPP1R9B MRFAP1 CSRNP1 CHPF PRDX1 RRP8 ATF1 AIP SETD4 BBLN NMRAL1 CDIP1 KIAA1328 AP3S2 HPS3 ATG14 MPG ABHD4 COLEC12 PDHA1 GPN2 RAB4A PXK TMEM106C UBE2D2 FBXO45 FER BCL2L13 SLC29A3 FEN1 KCTD10 MAPK14 TMEM208 ALG13 ZNF319 DDR1 MRPS33 CORO1B RALY LRP10 MCM4 SEMA6B LMLN SEMA4B NDUFAF1 MSH6 EIF4E2 NQO2 UTP15 IRF2BPL UTP3 CTDNEP1 RMI1 PIP4K2A SDF4 BUD31 LMNA ZNF746 HPS5 CAND1 DNAJB6 SPTAN1 NDUFB10 ANKRD36 FSAF1 EIF4EBP2 METAP2 NISCH COMMD9 RNF34 CHST10 PHF6 SDHB ISCA2 COX15 ANXA1 PPP1R14B NAV2 ZNF558 DIAPH1 CIAO2A AKIRIN1 MYL12B MAT2B CTTNBP2NL PSMA5 COX7A2 GPX1 ZNF862 UAP1L1 SLC6A6 KLHL15 NCAPG2 OAT PRSS36 LSM1 PTS PLBD1 TTC28 F11R UQCRC1 SERPINB1 ADI1 IDH1 CATSPER2 VIM COX6B1 SDHAF1 WNK1 EGR3 CERS2 RPL11 COXFA4 SCMH1 TMEM115 ZNF140 NDUFB3 VPS13C ATXN7L1 SPINT1 XRCC6 YY1 CDK10 DENND1B PLP2 BATF3 TIAM1 CTSZ AFG3L2 RNGTT LMAN2 IL10RB IARS2 TRIB1 CCDC6 CARHSP1 SLC22A15 SHMT2 YWHAB RAB13 NEIL1 CNP RAD23B KIF21A KLHDC1 PFDN1 THAP4 POLK DCTN2 CDCA8 PAPSS1 NARF KLHL3 GYG1 EIF3H FHL3 GPR155 CYP2S1 ZNF660 PRPF38A NPHP4 CPOX LYPLA1 FAM174C JAGN1 PIGS TNIP1 SENP2 ALKBH8 TMEM119 DDX54 NRBF2 MMP9 EIF3E TOP2A CASP6 MAN2B1 ST3GAL2 SLC38A1 TOR2A LILRB1 NFIA H2AZ1 FZD5 MARCKSL1 PIK3IP1 STAG1 CHTF8 RALGAPA1 ZCCHC17 LDOC1 MYLK SMAP2 DUSP3 ARRDC4 HGF ASPM CAPNS1 MPST ZNF395 KCTD17 DHCR24 TMEM184B KSR1 GALNT1 ZNF331 PRDX6 EDEM1 ITGAX SLC7A8 RAB4B PSMD14 GADD45GIP1 STK17A EPC1 MRPS23 ZBTB38 SNRPC PSMD10 NPIPB5 TERF2 FKBP11 NAV3 SH3BP5L RUNX2 DUSP22 CES2 RALB PPP4C LIMK1 CST3 CBX1 CNTNAP2 KBTBD7 AP2A1 CCDC117 HSPA4 GLUD1 RASGRP3 ABL1 RPL4 ZNF83 HSD17B10 SPTSSA PIBF1 UNC119B KLF6 SNRK MCMBP MXD1 DSE UQCRB SRPK2 ABHD8 TTLL12 RPP25 CUTA OBI1 UBTD2 NDUFB7 TMEM14C SLC49A4 MMADHC STMN1 CSGALNACT1 TTYH3 GLCCI1 PREB RASSF7 PLOD1 SLC9A9 ABCA5 CENPP MFAP3 PACRGL BUD13 CRY2 CAP1 PPP2R5C DRC9 SLCO3A1 CTNNBIP1 POM121 SIRPA GET3 GART TACC3 ELOF1 COL9A2 SEC23B PCNA FAHD1 USP24 TSFM KCTD2 EMP3 UBXN11 RBMS1 FGD6 NDUFB9 GIPC1 PAPSS2 NABP2 ST6GAL1 RNF185 MAF1 IQGAP3 RPA1 CC2D1A SKA3 OPHN1 SNCA RIN2 TMEM41B TJP1 UBE2J2 ITGA6 ZMAT1 GPR157 BACE1 CALML4 SAMD1 MCFD2 AGFG2 MCF2L MAP3K7 RSRC2 SESTD1 PES1 YWHAH TMED3 TTC33 DNTTIP1 PRDX3 ALKBH5 COX6A1 CPNE8 PYGO2 TALDO1 ZNF562 PSMC3 SPARC ZXDB DCAF7 SH3BP1 TP53INP1 PER1 ZNF200 PMVK ATG13 WDR91 PPP1R12A EXD2 GAS2L1 G3BP1 NHS SBDS MYOF RASGRP2 TCEAL1 FES GNS AXL ECH1 PRPS2 DUSP1 RIPK2 PFKFB3 SIPA1L3 CENATAC APBB3 LAMTOR3 CSF1R FKBP8 C14orf119 CLCN4 MAN1A1 SIAE PCOLCE RFC2 ENPP4 GON4L CYB561D1 TTC12 ARF1 TMEM131 TESK2 COA6 NFATC1 SIGMAR1 BAG1 STK4 CNPY2 SMARCB1 AP2M1 MSN SPTLC2 TPD52 ADAM8 PTP4A2 PPM1B RBM38 ZKSCAN1 XRN2 SRSF9 HOOK3 C5AR1 HNRNPL FBXO10 RABAC1 BUB1 BNIP3L ETFA ISY1 SCYL2 ADD3 ZNF581 KIF11 CLMN KCNMB4 SHISA5 SLC4A1AP GLRX5 SPDL1 ARPP19 CHD9 B4GALT5 LSM6 LIMS1 PGM1 NOP9 RABL6 FUNDC1 GALE SLC7A6OS PDXDC1 ARMC7 RASSF8 NSFL1C PCBD1 TRMT1L UBL5 SLX4 MRPL47 SDC4 SCAND1 ATP6V1A MIEF1 SASH1 TUFM GPR160 BLOC1S1 ARRDC3 RBBP4 HAUS8 SPEF2 ZNF747 LRG1 ARHGAP9 IKZF5 SUN2 INTS8 TLN2 VPS18 PEX6 PSD4 FAM32A EPAS1 RAB11FIP1 DDX5 SENP7 VPS35 TKT ARMC6 MIF4GD SH3BGRL3 MAPK7 NRBP1 NUCKS1 STOML2 ST6GALNAC3 ARF6 FBXO5 PIGA SIGLEC10 RGS19 KLF3 TBC1D1 SH3PXD2B CHPT1 KBTBD6 MECR XXYLT1 MICALL1 RHOG SNAPIN HMGCR MCM2 EXOSC4 PSMD13 LRP5 ARPC4 ZBTB21 TRAPPC3 CTNNB1 ATP6V1D S100A9 ALAD FOS EML4 BMF YARS1 RHOBTB1 CDK4 NDUFS1 MYO5A SLC22A17 RBX1 PRPF19 CTC1 GSK3A FBXO11 TRIM21 TRUB2 LGALS3BP SEMA4C EIF4E3 RDH14 EIF2AK1 LGALS3 TUBB GALM SENP1 PGLS GDE1 HNRNPDL TIMP1 FUT7 ATOSA PSMD2 PDCD2 ARPC3 CTR9 UBA6 DDIT3 TDP1 ACTB PTGER4 PCF11 RPL6 NDFIP2 TRANK1 INTS5 ACER3 ZNF90 MOSPD2 ZNF664 APEH TRERF1 STON2 DAB2IP FSTL1 MYL12A CYP1B1 COX8A ATP6AP2 FAM217B NXF1 AHR THUMPD1 MAGEF1 EFCAB14 KIFC3 KLC4 RRM1 ZDBF2 STT3A MBD4 DFFA PPIP5K1 LMO4 DNAH1 RAE1 ACRBP KCNK6 PHAX CDK5R1 PLD3 C8orf82 TMEM164 KIF18A HIVEP3 GNAI2 TMEM219 DDX23 SVEP1 GNAI1 IFRD1 ACTR3 MDH1 COG4 PTBP3 RHOB PSMD8 ENOX2 PPP1R15A NR4A2 CDC42 SNRPD3 HSD17B4 VAT1 SSH3 MRPL14 FCGRT CBX5 SLCO2B1 CD34 TMEM106B TOLLIP PAK1 WDR76 SMIM15 FMNL3 WDR1 GALNT3 SLC35A4 EGR1 LCMT1 RP2 NDRG1 PHYKPL R3HDM4 PKN1 FADD HDHD3 TSPAN15 CD59 ATM WRNIP1 RECQL4 TGFBI LTAP1 FAH SDCBP TRIM27 PPP6R1 RILPL2 RFC4 UBE2Q1 ACO2 UGGT2 C1orf122 SKP1 SLC25A40 MED25 MLXIPL EMC8 NR4A3 SH3TC1 SOCS6 INTS3 SCML1 SUN1 HDGF MIER2 HIP1 VPS33A HMBS RHOA SEC24D DNASE2 CD9 P2RX7 CLSTN3 ORAI3 ID3 RALBP1 NELFB IGBP1 MAFG TGFB2 IER5 CDC42SE2 NBEA TWF2 CRYL1 SERTAD2 RCBTB1 DIAPH2 SPRING1 TSG101 MT2A FKBP9 DENND5B ZNF117 FKBP3 ZNF347 PRKAR1A CABLES2 TMEM11 GXYLT1 CWF19L1 NDUFS2 SZRD1 RCN1 SERPINH1 TAF8 CPNE2 TUBA1C MS4A6A IGF2BP2 RIMOC1 PLAT CCDC127 HBS1L HK1 ALDH2 TMEM178B EIF5A FAM20C MCM3 BRI3BP SZT2 NXPE3 RRAGA HAT1 MCRS1 DOCK5 ATP1A1 CCDC43 KAT2B PARVB STK38 SRP68 CNTLN GTF3C1 NMT1 ASPH COX5B ARL8B DYNLT1 TNFRSF1A SMARCD2 HNRNPLL RPE CERS4 SRSF5 BMAL1 DNAJC25 ZWINT IRS2 RIMS3 MTFMT TOMM22 WSB2 SSH2 TFPT GAS7 DGAT2 ITGB5 PDAP1 TM7SF2 OST4 SLC30A4 ARHGEF6 MRPL50 VHL PFN1 RANBP10 SMU1 LDHB PREX1 SRGAP2B NFKBIA ABCC1 UBE2T CD83 CNN2 LATS1 MICU1 TP53I11 ZNF629 HEBP2 PPP3CA SNX3 TTC9C CLIC4 SNRPD2 ZNF354C LPGAT1 TADA3 KCTD11 MON1B SLC25A11 PPM1G NETO2 RAB21 CCDC77 PMAIP1 DYNC1LI2 CD44 SPR ESD NADK2 SORL1 ESRRA HCFC1R1 PAFAH2 NDUFA6 UQCR11 PAIP1 MTA2 PSMB5 VDAC3 ST3GAL4 USP12 SPIDR MRPL49 VPS26A CHI3L1 GMCL1 RNFT2 IQGAP1 CAAP1 DCTPP1 PPP2R5D BRD10 LSS MRPL51 MRPL36 C2 FRAT2 SUPT16H EMILIN1 TESC BST2 SNRNP40 FUT8 PCMT1 RPRD1B INO80 CUL3 FNBP4 CHURC1 TUT4 AMOT SMG5 SP100 PHB2 SLC2A1 KLHL6 SALL1 SLC35H1 TRA2B CD2BP2 ZNF326 CORO1A TPD52L2 ALKBH4 TRIM13 USP5 ARPC1B SAMD4A UNC13B ZFX TXNRD1 EPHX1 HSD17B12 DACT1 SEC62 OSBPL9 EFHD2 RAB31 RTN3 SMDT1 CPSF2 TTPAL LRRFIP1 ACTR1A HMOX2 BTN3A1 TMEM176B SLC16A3 OTUD1 NBPF1 ITM2C ATP13A2 ATP2A3 CNOT6 LRCH1 GPR108 QSOX1 RPL14 PRRX1 PRR13 ATP6V1E1 GRB2 HES1 TMEM14B PPP1CA FANCF COX7B SMOX RASGEF1B DOCK6 RASSF3 MRPS15 CLN3 MYEF2 LIG4 BRD8 PIP4K2C SLC25A5 RAB30 ZNF552 SLC33A2 CTIF E2F1 HS2ST1 C4orf33 PYCARD ATOX1 TAX1BP1 SLC25A44 RPS5 MTUS1 KHSRP ATP13A3 CD63 CHAC2 RPL36AL DHRS3 ATP6V1G1 RNF217 MSRB1 ARHGAP12 ARHGAP18 WWP1 CABLES1 TRIM24 EXOC3 TBC1D2B FAR2 RAB6A NARS1 ALOX5AP STX6 EPB41L2 MFAP1 CLK4 SLC15A2 GLRX DDB1 MTR LRRC58 ATP6V0E1 LTB4R ARMCX4 BLOC1S5 AGPAT2 SNAP29 RPL36 SYF2 SMARCE1 KDM4A DLGAP5 RARA ASGR2 PITPNA PLK2 AHI1 TRPS1 ARPC5L RBFOX2 CLK1 NDUFA12 JUNB SCYL1 IQGAP2 ZNF367 GGA2 SRP9 DNAJC8 AIG1 HSPA1B DHX8 CYBRD1 DDRGK1 ADIPOR1 ERGIC2 SAE1 PXDC1 FAM120C TFDP1 SSBP1 H2BC21 LARP4B BSG CHCHD4 MZT2B PLEKHA8 PRCC AKT3 UBE2M MIEN1 SPINT2 IGSF3 YIF1B HPS1 NT5C2 KHDRBS1 ARHGAP32 COMMD8 HCST PRKAG1 KCNMA1 SLC31A1 PRKAR2A ENPP1 PAQR3 LRRC8D GLTP SEMA3A UBN1 IL6R NDUFB11 GUCD1 RTCB KIF3C ATPAF2 GTF2E1 IP6K2 POLR1D EXOSC3 NDST1 PDCL CFD SH3KBP1 PACSIN2 AP1S1 ANGPTL2 EXPH5 LAPTM4B AURKAIP1 PSMC4 SLC1A3 SND1 BTAF1 DAG1 TNFAIP8 ATP6V1B2 CKAP2 SERAC1 CYB5B CRK STARD7 RAB3IP ZNF511 NOP10 DGKZ CKLF COX5A ZNF185 IL2RG UCK2 MRTFA TXN2 ZNF384 DAB2 PNRC1 SETBP1 SPOP H2AX WDFY4 RAB34 EIF3G TOMM34 NHERF1 CCDC25 ZNF721 TCEAL8 STARD9 ACOX1 GLB1 ASH2L CARS2 CCT3 CHEK1 DNAJB1 PLCD1 GAS2L3 SMAP1 PTPRC TMOD3 ZNF689 PAG1 UBR7 DENND2D FKBP1A CYTH3 PDHB NEDD1 PDLIM7 GPI GSTM2 CHMP7 ATG4C PSMD9 HIGD2A RWDD2A LMNB1 NDUFS7 POP1 ZNF827 KCNE3 UQCRH PRELID1 TMSB4X GID8 PRDX2 STING1 SLC35A5 XRCC5 DBT LPCAT3 MGST3 ATXN7 AMD1 RNF144B STUB1 ACP6 BAX ZMYM3 RPP14 RNF26 COA3 PPP1R11 FANCE AGBL5 SMUG1 ANAPC11 FGD4 HMGB3 SSR4 TARS1 PSEN1 VCP ARF5 AK3 GLI1 SLC45A4 RHBDF2 TMEM123 ABCF2 CXCL16 PLXNC1 ARHGAP20 BLVRB RAB32 ZNF605 VOPP1 P4HB FLNB TCF4 DIP2A SH3YL1 ZNF740 ROBO3 KLF7 CEP89 DISP1 COX4I1 RBKS RASSF2 UBALD2 ARHGAP21 MGAT5 KLF2 ERH ZNF337 ABITRAM TPI1 PDE6B TRPT1 CAMK1 ZNF787 PDRG1 OS9 NFKBIZ ZNF300 FCF1 A2M TRAPPC1 RPL26L1 RGL3 DNHD1 TPGS2 TMEM216 ARPC5 GPR141 INPP5F EIF3F PPP5C CXorf38 KIAA0319L ZNF703 GATM OAF CDR2L EMILIN2 GSTP1 ADSL SSR2 GTF2A2 SLA2 C21orf58 POFUT2 HNRNPH2 TRMT61B CIT ABCA7 PDHX AHCY COMMD7 POLR2L CHD1 ARHGAP24 RPLP0 RPL3 CENPN AP5B1 ACOT11 BBS5 NR1H3 SLC25A38 JUN POLR2J SUSD3 NCKAP5 ACVR1 BASP1 ADAM17 NUDT5 ZCCHC9 HSPA1A PIEZO1 ADAR NDUFAB1 FIRRM CSNK2A1 ERP29 U2SURP PORCN CISD2 RAB42 USP22 ADAT2 METRNL RAB37 COX7C UBC COTL1 NKAP SPG21 GNG2 DOCK3 UFM1 TMEM97 CLTCL1 NHLRC3 FOXN2 CALM3 BLOC1S2 AIFM1 KCNAB2 ADIPOR2 TRAK1 ANKRD50 DNAJC14 CCT4 ARL4C IDH2 MTM1 SLC2A5 FNTB DYNLL1 RDX FARSA NUP214 SRA1 CKAP5 CTSH PTGFRN UBE4B SIPA1L2 GPANK1 POLDIP3 ORC6 GRIN2D PHF23 ACTA2 LACC1 STRIP1 P2RY6 PQBP1 UBE2G1 KCTD13 HNRNPUL1 ZNF655 CCDC106 ITPRID2 ACTN4 NAA50 MYG1 SLC39A7 ZNF276 KNSTRN METAP1D GPSM3 CHST2 S100A6 CCNI ECT2 KATNAL1 BTN3A3 SLC1A5 CYP2U1 SWAP70 EFR3A SURF6 UBA52 GM2A MANF ARL15 LRRC41 HADHA SERF2 LAGE3 SEC61B SYT17 TMEM101 RBM4B EIF6 SF3B1 PHC2 RPS3 RUNDC1 SSNA1 EGLN1 BTBD10 FZD2 ANKMY2 CCDC86 MIS18BP1 PSME3 ACTN1 THRAP3 VAMP8 DENND5A TIMMDC1 VKORC1L1 GCNT1 AMPD2 LRPAP1 RNF146 NIBAN2 MYCL CAST TRIM32 NCSTN S100B GCLC SPATA13 TOP1 NR3C2 WBP1L TBKBP1 MMP14 CYTH1 TBC1D10B PSMD3 MLF2 KEAP1 KCNJ2 CD1D CHMP2A ATP6V0D1 FAM89A ALDOA HSBP1 CADM1 CD164 EMC3 SORBS3 NDUFB2 ZCRB1 HDAC2 TSC22D2 SLC36A1 CAPN1 OAZ1 CLPX ALG2 VASP GTF2E2 ZDHHC18 ZDHHC21 TMEM38B TRAPPC11 CDC42EP3 FBXO8 RPS15 NPTN OSCAR COPA KLF4 RNF113A HMGA1 PEPD ZSCAN18 BANP CBX6 RSU1 FZD1 RPSA UBXN2A STX3 CROCC EIF3D WDTC1 ZFP36 MFN2 PTGS2 AGPAT4 EHD1 H3-3B NME6
Column: mmc2.xlsx-DEGs_exMGL_vs_iMGL_abud_chol-Gene_id
Caption: on the 4,461 DEGs between ex vivo microglia and iMGL_abud (adj. p < 0.05; **Table S1**)  Table S1. Related to Figure 4. DEGs between arious iMGL Protocols and List of KEGG Pathways Significantly Enriched in Transcriptome Comparisons of iMGLs Generated Using Different Protocols and Ex Vivo microglia. Related to Figure 4. DEGs between arious iMGL Protocols and List of KEGG Pathways Significantly Enriched in Transcriptome Comparisons of iMGLs Generated Using Different Protocols and Ex Vivo microglia. List of DEGs (adj.p <List of DEGs (adj.p <0.05) between exMGL and iMGL_abud, iMGL_douvaras, iMGL_muffat, iMGL_abud+cholesterol, iMGL_abud+ReN; iMGL_abud v iMGL_abud+cholesterol; iMGL_abud v iMGL_abud+ReN

Genes (1951): SSH2 HMGB2 TCFL5 UNK TMEM127 CSRP1 METRNL MLF2 ANTXR1 MNMIP1 MYOF BAIAP2 LRCH4 EIF6 PLEKHM1 MAP7D1 RAB31 ZNF287 RAB30 SDHA ARF3 KDM1B NACC2 PDE1B WDTC1 FRAT2 ADCY3 UBN1 SIAH2 PREX1 UNC45A YARS1 MRPL14 CCNI RAB13 ZNF300 SLC25A26 CSNK2A1 RNASEH2B ZBTB47 ROBO3 RBM38 HGF CSRNP1 TRAPPC11 ECH1 DUSP16 PPP6R1 GPR160 KLF6 ADIPOR2 BSG RAD23A P2RY6 PPM1B LIPA LASP1 ZNF341 OAF KANK1 ZSCAN30 ZNF562 MRFAP1 EMILIN1 RAD51B ELAVL1 MRPL10 SETMAR RHOH C12orf75 NBPF1 DCTN2 PLK2 RPL36AL SCAND1 CEBPE HNRNPL MAN2A2 KIF21A FBXO42 PLA2G4C PSTK COX15 RBM3 MAP3K4 QSOX1 DNAJC14 TMEM11 PARP12 EIF2S3 ZNF516 TPST2 ZFYVE19 SLC9A8 LRP5 SLC1A3 CDK2AP2 GTF2F1 MTRF1L AP2A1 PRKCA NDRG1 TOE1 DCAKD ABT1 RALA FAM120C ZNF320 RASGEF1B TNFRSF1A COL7A1 GFM1 CAAP1 STUB1 CBX6 CDC16 ARAP2 NTAN1 NRP1 UNC119B DEDD2 PRKAG1 SRSF9 SNCA PPP2R2D KDM4B RASSF7 ANKRD42 ACAA1 RCBTB1 NEDD1 DHPS FZD2 CD9 ZNF155 MLC1 PHF10 WSB2 LRRC8D ANKS1A BIN1 HEXA AHR NOD2 SLC38A1 AK3 CKAP5 SH3BGRL3 OAS1 MZT2B ST3GAL5 C5orf22 UGGT2 PPIP5K1 PHC2 SEMA4B EMC8 MFAP3L CHPF SIPA1L1 CXCL16 UBC KCNK6 ARHGAP20 BBLN JTB CEP250 HDAC4 MXD1 TGFBI ENTPD5 COX7A2L PCSK7 PRKACB RIMKLB KIAA0319L SDC4 ARHGAP32 ZFAND2A RPL6 TTC28 UBE2Z TRIQK EIF4EBP2 GRB2 NUCKS1 CENPF WWC2 FBXO46 MAP2K1 KLHL36 NDUFB5 AIG1 ZMAT2 THAP7 PPIG RAB37 PRPS2 QTRT1 MICB VGLL4 ZNF331 SND1 YTHDF1 STX3 HADHA TSPAN33 ARPC2 HOOK2 MTSS1 TTC13 LSM4 RNF149 MAP1S EDF1 SFXN1 AP2M1 SOCS6 ESRRA C2 CHD9 HMCES PREB LANCL2 CERS2 DUSP3 SESTD1 SLC16A1 CDCA8 RPS6KA2 STAG1 ASPM PLAT ST6GAL1 LMNB1 TFPT ANKRD13D CLU DGAT2 CCZ1 CHMP4B GIPC1 TUBB PGBD2 SCAPER DGKD KIAA1328 FLNA SDCBP DDIT3 PPP4C TFIP11 AP3S2 LRRC42 JARID2 DTNA ATMIN SPATA13 DIAPH2 IQGAP3 PLEK KIF2C NR1H3 CCDC170 LDHB PAK2 IARS2 KCNQ3 ZBTB45 ZNF524 GALNT3 GLUD1 UBA6 STON2 AMFR WDR76 POLR2I SEC16A ZNF581 SLC25A12 ZNF655 OGDH IWS1 ATP6V0A1 FZD5 TMTC2 HUS1 KHSRP NUP188 S100A6 FER TRAPPC8 ALG12 INTS3 NCAPD2 NDUFA1 AP4B1 HECA ZNHIT1 ATP2A3 MTHFD1L CNPPD1 RNF26 TRIP10 CLCN6 SPN TPRA1 CDK10 RAB3IP ABCA7 ZNF506 FES SORL1 ASAH1 CYBRD1 METTL13 RHOU COPZ1 UCK2 RGL3 SERTAD2 FSAF1 ALOX5AP LCMT1 RAB21 LRG1 ATF3 CAPG HAMP SMAP1 ZNF276 APBB3 SP110 MYO1G TNFAIP8 TRPS1 ANKH SLC35E2B SLC2A5 GALNT6 OXLD1 TRIB1 THBD PTS NPC1 LAMTOR2 HINT1 ARHGEF17 NGRN SAAL1 CLCN4 PIGA PLCD1 CNOT11 ZNF721 SUN1 GRSF1 CCDC107 ARHGAP18 CCM2 STK40 C1RL UBE2J2 WDR82 CLIP2 MKI67 AIFM1 BBC3 MRPL49 MICAL2 DLGAP5 SIRPB1 SEMA4A CCDC106 IRF2BP1 UQCRH PIAS3 APEH ROMO1 RTN3 MPP7 GPR157 LGALS9 EIF2AK1 ZDHHC2 INTS8 LIG1 KLF2 ZNF337 ZRANB1 LMNA AKIRIN2 PLBD1 EIF4A2 ASPH HSD17B12 MAML1 CYP2S1 RAB24 GPR108 KDM5B SAMD4A PPP1CB MGLL FAM217B TMEM203 GRN SENP3 CHD3 SRGAP2B GPN2 RABL6 CPNE8 CRTAP PLAC8 CKLF CTR9 ORC6 PHKG2 SRP54 FGD2 C19orf47 WIPI2 RPLP0 DPYD CNIH4 BTN3A1 SPG21 RAD9A NDUFAF5 ST3GAL2 NR1D2 ARRDC4 CDIP1 SLC25A40 ITGAX NKAP ANP32E RAB3D CCNG1 CTBP2 OS9 USP6NL MSRA ATP2C1 DCAF12 TOP1 PLA2G7 SYNJ1 S100A10 CLTA ZNF282 PNMA1 TSC22D2 HMGCL TOP2A CHST2 ADSL ATP6V0E1 MRTFA DUSP7 ARRDC3 PAFAH1B2 CLMN PORCN PAPSS2 PAK1 DAPK1 PPP1R3B HIPK2 PPP1R12A DCAF7 ADD3 FOXN2 MBOAT7 PYCR1 CD83 SH3PXD2A SLC9A6 YIPF4 HEBP2 CAMSAP1 MOB3A VPS18 IGFBP4 PGM1 ECT2 MIER2 RALBP1 ING4 FBXO38 FANCE PANK4 CRK AURKAIP1 PPP1R9B RACGAP1 NAA50 GPX1 GLCCI1 GPATCH2 ATAD3B HMOX2 ACTB SAMHD1 HDGF ABRACL MMP25 DDX23 GPR162 COASY MPZL3 SIGLEC10 COX7C ZMAT1 RPS19BP1 RGP1 RASSF8 CBX5 FXR2 NMT1 SERF2 SMUG1 ZC2HC1A ABCC1 PPP1R11 MRPL34 ARPP19 DRC9 MFAP3 TMED1 ZDHHC21 CENPV CENATAC FAM32A NHS TTC31 RESF1 STMN1 ITM2C PGD FBXW7 H2AC6 TPCN2 ITGB7 PEX11B KBTBD6 H2BC21 SNTB1 DIAPH1 FNBP1 PYGO2 P2RX7 TAMM41 RHOQ UBE2R2 PLCB1 NQO2 TSEN34 YY1 ANAPC11 AGTRAP RPRD1B KCTD2 TFDP1 GPR132 PMS1 ALCAM FHIP1B NFATC1 CLSTN3 USP16 SLC41A3 SEMA4C SRA1 ALKBH8 UBXN6 BRD8 SH3PXD2B SLC12A6 COPE KIAA0930 ERGIC3 N4BP1 HSPA1B RASA3 ZCRB1 KIF4A PAM RECQL TPM4 ATP7B SLC12A4 TRIM13 STIM1 DPP9 AP1S2 RAB34 ZNF90 DNAJC27 SMARCE1 ATG14 LSP1 ZKSCAN1 DCTPP1 CTIF LITAF IRS2 TREM2 PAFAH2 KCTD7 MCM2 CERS6 C1orf122 VEGFA BRD3 NOP10 DYNC1LI2 FRY ATXN7L1 RAE1 DESI2 EIF3E GANC CCDC6 RAB11FIP5 ZNF34 RUNDC1 GALC MCUR1 FURIN ARHGAP21 RNPEP IRF2BPL COL23A1 PBX1 PECR RUNX2 NRP2 NDUFA12 RYR1 TSPAN15 CNOT6 PTPN11 CXCR2 SLC4A8 BRI3 HIP1 ERP29 RAB8B PSME3 OTUD1 MICALL1 DHX32 GTF2E1 RB1 AGAP2 MIEF1 HAVCR2 ELOF1 DNAJC5 OAZ1 TAF7 LTB4R STARD9 SRRD BUD31 LTA4H SAMM50 KCNJ2 EXOSC4 ARAP3 INTS5 OCEL1 KCTD10 ACADVL SCML1 COLEC12 FDPS HDAC3 MYL12A RCAN3 SECISBP2 PGBD5 ATM CISH EXOC5 ZNF503 ANXA2 DBNL MRPL44 GALM ALDH2 ZNF347 KPNA6 PXK SPARC AGA GNG2 SMC5 LRRC41 ORAI2 ACTG1 ATP6AP2 H2AJ DHCR24 NACC1 ZNF436 TIAM1 PTPRC BAP1 RAI1 RPS6KB2 RDH14 TTLL4 VPS51 HNRNPUL1 GIMAP2 MRPL33 MKKS PRR13 LRRC37A3 RBL1 SNX12 CHI3L1 KLF3 TPT1 PIK3C2B IGF2BP2 CDH23 SYF2 ZNF217 RABAC1 SIGLEC8 ANTXR2 PLXNA2 MSH6 GNAS WDR4 ADRB2 OPA3 LACC1 ARHGAP12 PCMT1 WDR26 TBCD NBEA MTMR4 FUCA1 RABIF ZDBF2 YWHAG BCL2A1 ATP2B4 CCT3 NAPA POP1 ZDHHC18 GNB4 NEIL1 CYP1B1 GNAI1 SMIM15 POLDIP2 TMEM106B NDRG2 ARHGEF6 AP1G1 GDE1 UACA IFNAR2 CBX8 CBX1 CDK4 RRP15 TRAPPC1 MRAS TTPAL AGPAT2 CPED1 CLPX PLAGL1 COX5A SYTL1 ZNF143 PRMT5 COMMD7 ARCN1 CTDNEP1 C14orf119 FBXO8 ZFAND5 INSIG2 TGFB2 PDLIM7 RUNX3 IP6K2 TBC1D2B NOA1 IMPDH1 RNF24 AKNA SLC2A4RG PBXIP1 SART1 CEP120 MARCKSL1 P4HB SPINT1 USP9X PRPF4 EXPH5 SLCO3A1 EPOR TBC1D16 YWHAH EIF3F KATNAL1 ZNF319 NCEH1 ATP6V1H STX12 PPFIA3 CHMP2A TBC1D12 CAPN1 LMAN1 WIPI1 DNAJC8 GPR137B LRATD2 RARG FAM89A INF2 FBXL15 CABLES1 CXorf38 VPS13C ATAD2 MAN1A1 CALM1 FZD6 TMEM245 BUB1 GGTA1 WBP1L ZNF227 SUFU ZSCAN18 GID8 AK1 GNA15 SRSF2 GPR141 GAL3ST4 EXOSC2 TRMT1L MIS18BP1 RPP25 SLC4A5 DDB1 SCD5 FBXO21 CNTNAP2 ZEB1 B4GALT5 XXYLT1 POLG2 CD59 SHISA5 SLC25A44 GTF3C1 DNAAF2 LRP3 ABHD8 STK24 CAP1 MTA2 ID3 PPP1R14B SPR LBH ETHE1 KDM1A IP6K1 CDC34 SERINC5 ALG13 A2M CTSO MMP9 ZNF747 TMEM119 AHI1 AASDHPPT CD163L1 SLC49A4 CARHSP1 RAB11FIP3 KCNAB2 MICU1 TAGLN2 POLDIP3 CREB5 RRP8 STK4 USP40 MRPL17 RSBN1L FANCA ARF6 STARD10 BCLAF1 YWHAE THUMPD1 MAP4K5 APBA1 FAM107B IL17RA NDUFB11 CCDC174 LYRM2 CD93 ABCF2 NDUFS2 MX2 PRRT2 TEX2 NSF DDX60 GEMIN7 ZNF775 NOP9 ATXN7L2 CPSF3 MRPL28 NDUFB10 CORO1C CDR2L PRELID1 IGSF3 GTF2IRD1 ZNF394 ZNF589 TSFM FBXO22 SLC44A2 ADAT2 LMNB2 MRPL36 IL10RB MRPL47 MYH9 TAF10 REPIN1 B3GNT7 GPR82 NCKIPSD UCKL1 COMMD9 NR3C2 ALKBH4 SULF2 TLN2 EIF4B CHP1 ACLY NSFL1C AFTPH PDAP1 NIT1 SLC9D1 PCBP2 RNF10 SLC35H1 ACTN1 PLD1 RCL1 TANC1 DNAJB6 HBP1 PSTPIP1 ACVR1 NAB1 LGALS1 PDP1 BRI3BP AHCYL2 ZNF571 PIP4K2A SLC25A25 COX20 ZNF678 SLC4A1AP PTMS CRAT IGF2R DOCK6 DAXX ENPP1 DNAJC4 SUDS3 TOLLIP ATG4D FADD ACSL5 KCTD17 EDEM2 SLC66A2 ABCF3 PKM USB1 SORBS3 STAU1 UBE2M CLIC1 CFP DLC1 POLR3GL MTR VIM SELPLG FLOT2 DOK2 HSPG2 SUSD3 ACOT8 PDS5B RMI2 PRRX1 PHAX ATP6V1B2 UBA7 TMEM184B SLC35F2 THUMPD2 IFI44L PARP10 NDUFA6 ADNP FKBP7 ABCA5 CLK4 RDX GPANK1 TRAK1 GPR155 PFKFB3 INO80 ALPK3 NPEPPS AGBL5 RNF4 BTN3A3 FUT8 MAPK14 UBALD2 ZBTB34 NKIRAS2 LARP1B SNX33 CDK8 TAX1BP1 WRNIP1 NUP43 COPG1 CNN2 FOXK2 RNF144B ATP13A2 PDE6B ATP9B POLR2F NDUFS8 STK17A MMD GNAI2 PLXNC1 SRSF3 R3HDM4 SLC45A4 SNX3 TFE3 ZNF846 ABCB8 UBE2Q2 GAS2L1 EFHD2 EPB41L2 SEC61B NRBF2 VEGFB CDC42 PRDX2 PPP2R5B CYB5B WDR24 RAD21 IQGAP2 CMIP VPS25 GLTP TARS1 PDCD7 MOV10 TMEM117 GORAB CAMK2G TRAPPC3 HOOK3 RSPH3 SLC25A20 TERF2IP ATP13A3 TIRAP ENTPD6 LTBR CFL1 SNRK PRDX5 RFC2 LRRC57 NAV2 SH3BP4 ZNF175 ZNF124 CD200R1 WARS1 PIGX MGAT4B LTBP3 ZNF44 TBKBP1 PKN2 DIS3L2 RASSF3 KNSTRN BIN2 ERMP1 RPP25L CHEK1 FAM171B HPCAL1 SMOX GAS2L3 KNOP1 CAPZA1 KANK2 SETBP1 FAR2 FLNB TSPAN13 DAG1 ZSCAN32 TM7SF2 LRRC23 ING5 XPO7 CNTLN FUNDC1 TLR5 CHRNB1 ZDHHC14 SUMO2 GNPTAB GAS7 ST3GAL4 SLC25A24 CPD COG3 TP53I11 BRD10 ARPC5 RHBDD2 ZKSCAN2 ITFG2 PGM2L1 EMP3 ENC1 RALB CYTH1 ZNF200 MYL12B KHDRBS1 UBA1 ANKS3 VILL CCDC137 GLE1 LMBR1L BLOC1S5 JAZF1 ZNF180 LIMD1 RPS3 BCL2L13 CNOT8 BASP1 LBR CDC42SE2 IL2RG UQCR10 ST6GALNAC3 CERS4 GEMIN6 CST3 CCND3 PFDN2 ZCCHC17 TNIP1 SEC23B TDP1 LIMD2 RAB11FIP1 RXRA FIRRM SVIP CCNL1 ARHGAP22 THEM6 MED25 DISC1 DMTF1 TADA3 VASP RBM25 SEC24A ORAI3 PHKA2 CD99L2 HPS6 BCKDHB DDRGK1 TPD52 SS18 EPC1 ARMCX1 HDHD3 DLEC1 SRSF7 AMOT UBL4A RAF1 NETO2 CES2 MTFMT FUT4 MAGEF1 PRSS36 SIRPA TRIM21 PFN1 LYSMD2 CLIC4 ATP10A PSMD4 GATAD1 ACSL4 ITGB5 PAG1 HDAC2 LRP10 RASA2 INIP ARHGEF11 GIN1 ANKRD50 ABL2 CLN3 GRAMD4 TAB2 C2orf42 TP53 CLN8 CYTH3 SLC20A1 NXT2 ACOT11 TKT ZBTB22 MYPOP RALGAPA2 FAM220A ANXA1 CTSB AP5B1 CFD SMIM14 GART SLC29A3 CD44 RBMX2 PTK2B STON1 OSCAR CEP89 TONSL MRPL51 PCBP1 SCD FKBP8 GLRX5 DMPK CUTA PCK2 B3GALNT2 SMG7 COPG2 DGKZ ZNF827 PARVB ZNF43 ATF1 TUT4 MYLK EI24 ATP6V1E1 FOXO1 FANCI ATP6V0D1 LRCH1 MVB12A TMEM164 CDK2 DEK HDAC8 TPGS2 F11R PRKAR1A RAB6A LGALS3BP ALDH9A1 AZI2 CYB5R3 SASH1 RAB1B TLE5 CALML4 ITPRID2 SLC16A13 TCEAL8 TBC1D10C TUBA1C EIF4E2 PTBP3 KLHL3 BCL2L1 DPM3 C1orf162 RPA1 ZNF629 COX6C ACSS1 TST ATP9A ADCY6 FKBP1A TMEM86B MPC1 DENND1B THOC1 EMILIN2 JUN SRF LMLN NFIC PTGFRN C2orf68 RCCD1 ZNF316 OBSL1 GNPDA1 SAMD1 KLF4 ZNF605 ZNF660 PPFIBP1 C3 CISD1 NDFIP2 USP11 KLHDC3 CSF1R NFATC3 CXCL12 SUMO3 LRPAP1 SF3B2 WDR91 ZNF444 TIMM17B LAMTOR1 NDST1 MTPN RNF34 SRRT TADA2B PRPF3 PYROXD1 MRPS34 ARHGEF18 PLP2 HCFC1R1 TESC HMGA1 ZC3H7B CSTA CDK1 SGK1 RASSF2 LAIR1 ASGR2 LYPLA1 FXYD6 SRP68 S100A4 KLF7 BAX SLC5A6 RUSF1 ZNF689 HMGB3 NKTR RECK RAB32 CASD1 PPP5C VCL HDAC1 SENP6 TRIM27 AGAP1 UQCRC1 NR6A1 DPH1 FZD1 SS18L1 ARHGEF3 KDELR1 FKBP9 ZMYM3 NEDD8 KCTD20 CCS TTC33 ATXN7L3B ALYREF SNAI1 IKBIP NOC3L DGUOK NOTCH1 INPP5F ATP6V1A BRK1 ALG8 ZFP62 PPP3CA UHRF2 SERPING1 CAMK1 ZNF343 MTHFD1 NXF1 LPGAT1 ARIH1 INTU CXXC5 DAGLB BACE1 GET3 POLM CANT1 NISCH ZNF740 MIF4GD MTUS1 MCC ZNF569 TRAPPC6B CARS2 MAP3K7 SOS2 CLTC RBPJ MNT CCDC86 ARMCX4 DOCK5 PCF11 DVL2 FANCF SRP14 GAPDH PLEKHB2 RAP1GDS1 PEX6 SNX11 ANKRD46 HMG20A SUPT4H1 NRROS E2F1 UBE2E3 MSRB1 HSDL2 ZNF496 AXIN2 TERF2 BUD13 DAPP1 CHSY1 ZFYVE1 COLGALT1 SLC15A2 TRPT1 EXOC3 LAMC1 SLC22A15 RBM6 ITGA4 FYCO1 ACRBP HSPA14 KPNA1 BIN3 WNK1 PRKAR2A DIP2C MACROH2A1 NOTCH2 SULT1C2 NDUFA8 ARL8B CUL3 MTMR3 ZNF213 TRPC4AP MYO5A FMNL3 TOMM34 SEC62 UBE2G1 CABLES2 ACOX1 SDK1 ZNF839 TTC12 NCF4 COPS7B HMGN4 SYT11 ECHDC1 SP100 USP12 PDCD6 UBP1 ADAM8 PLA2G6 DYNLL1 DISP1 BATF3 SMG8 MYCL TRA2B SH3TC1 ZNF785 SETD4 CHMP7 DYNLRB1 SEPHS2 FGFR1 VAMP1 BMF KDM7A RRAGA ACTN4 KDM4C EHD1 ALKBH5 EIF1 ADCK1 LRRK1 PCSK5 NT5DC2 GLRX GEMIN4 GLUL SMU1 SPTAN1 RAB22A UBE2Q1 KCNMA1 SMNDC1 STK32C TACC3 ELL2 EML4 EIF3L UTP20 DAPK3 ZNF83 SPRING1 HNRNPF CTSS ASF1A ZKSCAN5 SERPINH1 MON1B CD84 MAF1 ANXA6 ZNF140 KBTBD7 SNRNP27 SRPK2 MAX RIPK2 EFCAB14 DHX8 CTBP1 UBXN2A RAB4A LAPTM4B S100B TMEM97 DDX5 HNRNPDL SH3BP1 RTF1 PRRG1 BRMS1L TMEM101 CRISPLD2 SSR2 DGAT1 ZNF407 ITPR1 INPP4A PRKAG2 SLC1A5 KIF3C DNAH1 JRK GAA PER1 XYLT2 SOX12 COPB2 NLK C1orf198 CRKL CAT FUT7 MMADHC EIF1AD FBXW11 CBLB NAV3 CELSR2 MAP2K2 STX6 EIF4E3 DYNC2LI1 PSD4 TXNDC16 HNRNPA3 CD36 NPLOC4 SLC35A4 ARPC4 SNRPA1 VPS72 VPS33A SLC7A6OS TMEM60 RARA TMOD3 SYT17 CPT1A CSGALNACT2 UTP3 TIMP1 CBL NUP50 RMI1 RABGAP1L KIFC3 FPR2 OGFR TRAF6 ADAMTSL4 UQCR11 STAB1 RBM23 MLXIPL SLCO2B1 TNPO3 ARHGAP9 CRBN CADM4 PLIN3 CTU1 RHBDF2 TCF20 ASNS ENG SSH3 MTNAP1 MKRN1 EIF5 MAGEH1 ARMC7 CDK5R1 TMEM176B RALGAPA1 PIK3IP1 CATSPER2 DNAJB1 OST4 ZBTB21 ZNF668 ZDHHC5 CTTNBP2NL MEGF9 MDN1 SYNE2 SLX4 VHL DSE DDX24 SLC25A45 FHL3 CD34 NPL PIK3CB TESK2 TASOR HS3ST1 MTRES1 SUZ12 ZNF112 GPR84 SPHK2 UBE2H LSM1 SLA2 MSL1 MFAP1 RAB7A TMEM123 RGS3 MCMBP ATG7 INHBA ZNF566 PLIN2 IMPACT RFFL TMSB4X MAP3K10 SNX29 ADAM19 NUBPL RBMXL1 CLNS1A MRFAP1L1 SRSF6 FCHO1 CD1D EPN2 SCAF1 KIF11 NONO TBC1D10B SDHAF1 PSD3 SLC30A4 FSTL1 RNF130 NDUFA2 AP1M1 NOP14 SLC39A7 FAABTP SLC9A9 CADM1 RMND5A PTPN22 S100A9 LRRCC1 FMN1 COX4I1 SPPL3 CHPF2 INPP4B UFM1 IMPA2 RUSC1 GUCD1 PPP2R5A PAPSS1 SLC6A6 HSD17B4 COX6B1 HPS5 CPSF2 LARP4B ACTR2 PLK3 ZNF559 DGKA PPM1G LDOC1 SPDL1 AGAP3 ARPC5L HDHD2 MPZL2 MBD4 ODC1 GRIN2D ARL4C GPRC5C APOE TPX2 ZNF25 ENSA SH3KBP1 GPCPD1 NIBAN2 ZNF703 PPP1R13B GLI1 IQGAP1 XAB2 SBDS MVB12B MYCBP MZT2A PDRG1 SMG5 DUS3L KCNE3 ACTR1A AIP STARD7 PXDC1 CLTCL1 AP2S1 ABR SRSF4 RTTN PFAS ILRUN ALDOA ZFX RNF185 HSPA1A SRGAP2C SDC2 SEMA6B RNF220 BMP1 SAE1 SLC36A1 MMP14 SRPK1 ZXDC CCDC40 EEF2 CAB39 WWP1 PINK1 SLC61A1 LMBR1 GYPC DUSP22 GLO1 NLGN2 FBXL17 STK38 B3GNT9 TMEM87A PPP3R1 SMAD3 NHERF1 GYG1 CLK1 SLC66A1 RBMX RASGRP3 UBE2L3 STING1 PCDH18 OGFRL1 PIR CACNA2D2 TTC9C TRMT1 GATM PTP4A2 SMYD4 KAT7 EIF3G SNF8 PPP1R18 RAP2A BMI1 GCNT1 NARF SF3B1 ABHD11 IDH3A PLVAP STXBP1 HNRNPLL VAV1 TMEM14C PHF23 RPL7A RABGGTB TBL1X RBMS1 PTEN OSER1 SPEF2 CDC42EP3 OSTF1 CCDC127 CSTF1 HIVEP3 PTP4A1 CORO1A MGAT5 ACADSB ZDHHC12 METTL16 METTL17 KCTD11 ARMCX2 EGR2 SUPT16H MPST APAF1 NRM CNOT10 METTL15 CTNNB1 MRPL50 NEK4
Column: mmc2.xlsx-DEGs_exMGL_vs_iMGL_abud_ReN-Gene_id

Paper: PMC7355140 (part 1 of 2)
